Paper: PMC3895779
Source: Rummagene, which extracts columns of genes from supplementary tables. Genes are given as human symbols even where the study used another organism, and not in the table's order.

Column: 2051-5960-2-4-S1.pdf-0-Gene
Caption: inclusions composed of α-synuclein that affects the striatum and other brain regions [6] (Figure **1**)  Additional file 1Related to Figure 1. Characterization of scalp and dura-derived iPSCs. This figure shows the relative expression of fibroblast genes for scalp and dural outgrowths from the same MSA patient, as shown in Figure 1, as well as karyotype data for these lines  Click here for file
Genes (6): ACTA2 COL1A1 COL1A2 DDR2 ITGA1 ITGB1
